Paper: PMC12291262 (part 2 of 2)
Source: Rummagene, which extracts columns of genes from supplementary tables. Genes are given as human symbols even where the study used another organism, and not in the table's order.

Column: 40478_2025_2077_MOESM4_ESM.xlsx-SD_TC_DG_DAP-gene_symbols_or_id
Genes (159): PPFIA2, PADI2, CNKSR2, PDXK, ANXA4, PRDX1, PLXNB1, NADK2, GRIN2B, GRHPR, RNH1, PRDX6, ANP32B, SYPL1, PHGDH, SERPINB6, PAFAH1B2, SLC25A1, MACF1, ERLIN2, RAB11B, HDHD2, HEPACAM, DDAH1, GNAS, SEPTIN2, SLC3A2, TJP1, FHL1, CSRP1, CA2, KBTBD11, PLSCR4, GSTP1, PLPP3, ARRB1, PGD, IDH1, GRIPAP1, ENO1, ARHGEF2, SORBS1, LLGL1, NTM, ACAA2, PDLIM5, GDI2, CNN3, PTK2B, SELENBP1, RAN, LAP3, PGLS, RPS6KA2, FARP1, NHLRC2, AHNAK, HSDL1, RASGRF2, TOP2B, NUP54, CNDP2, CTNNB1, HADH, LNPEP, MLC1, ADD1, GNAI2, PEBP1, ABLIM1, SCRIB, GFAP, GNB4, TPPP3, CD44, CAMK2D, CAB39L, PYGB, ANXA5, MAOB, ADD3, NUP93, SLC44A2, HSPB1, LHPP, NAP1L1, APP, DPYSL3, FABP5, ANKFY1, SRI, PC, APRT, PSAT1, ARFGEF3, CNTN1, NAPB, PRDX5, ADH5, GSTO1, CIT, PLEC, GPR37L1, ENTPD2, SYNCRIP, AHCYL1, ILK, GAS7, PCYT2, HNRNPD, COTL1, PTPRZ1, CORO2B, HSPA2, UBE2L3, RAB18, MAPRE1, TRIM28, VCAN, GLO1, CKB, CRKL, AK1, ANK2, GSTM2, CRYL1, ENOPH1, ITPKB, NRCAM, CTNNA2, PAICS, AKR7A2, VIM, HADHA, TAGLN3, VPS52, MSN, MRAS, BCAN, TNC, NT5C, SNTB1, PGM1, PHYHIPL, CTSD, HIBADH, CDH2, STX4, HSPA6, CMBL, DGKZ, ATIC, GNA13, SPR, RFTN2, ESD, CTNND2, RAB23, ECHDC1

Column: 40478_2025_2077_MOESM4_ESM.xlsx-SD_TConly_DAP-gene_symbols_or_id
Genes (1653): CENPV, PAFAH1B3, ATP5PD, LRRC7, VSNL1, RGS7, EGLN1, PDIA6, CRACDL, SRR, IPO7, CDH20, SNPH, COPB2, HIP1R, CASKIN1, SLC25A13, CAMK1D, YWHAZ, PDE2A, HNRNPH3, STT3A, MPI, TMLHE, SLC6A11, MT-ND4, CD47, ACADVL, MLF2, SEZ6L, PNPO, PDK3, MTSS2, SLC1A4, ATP6V0D1, LRRC8A, NDUFS8, PPP1CC, PITPNM2, PCSK1N, POLDIP2, RIC8A, CNOT1, MMUT, ATAD3A, CEP170B, STOM, DGKB, PPP2R5B, GNAO1, TUBB3, SBDS, NME3, SNX32, ARFIP2, RAP1GDS1, EIF2S3, MON2, ERP44, PAK1, HSPB6, PDCD4, NAP1L4, NRXN1, ARL3, GRM2, BROX, PPIA, DHX15, PA2G4, FDXR, ARHGAP44, RUNDC3A, ICAM5, ATP6V1H, ARHGEF4, FLNA, MRE11, ITGA6, ELFN2, DLG4, TTC7B, SLC25A27, ITGAV, STAT3, PCDH1, PFKP, RFTN1, HNRNPA3, APBB1, SPON1, ZC3HAV1, ATP1A1, SRSF3, OGDHL, STK39, TMEM43, HNRNPR, COL6A3, SEC23B, PLCXD3, KCNA2, SYNGR1, CHORDC1, PPP1R9A, FKBP5, CYGB, PRRT1, SNRNP70, FTL, TFAM, WDR13, PRMT1, EIF3F, BAG6, RAB3C, VAT1L, CLIC1, CMAS, COPE, BCAR1, KIF1A, DLAT, CADM1, TMX4, MARK2, NDUFB9, MAP6, CNPY2, ALDH1L1, EIF4G2, CDC50A, FHIP2A, TUSC3, PACSIN1, SLC25A40, SV2B, RAB9A, OPTN, STX7, AAMP, CPSF7, FUBP1, PRKCE, MAP1A, ALDH1L2, ARF4, CHID1, PPM1E, ACSBG1, TK2, RRAS2, SLC12A5, NIBAN2, USP47, IARS1, EPB41L2, HNRNPL, RPS25, NDUFA10, RBM39, FIBP, SEPTIN5, IPO5, RAE1, SEPHS1, SLK, COL6A2, PRKAR1A, LAMA2, SLC8A2, VWA5A, GCLC, AP2A1, KCTD21, ITGA7, EPHA4, PSMB3, ARFGAP1, PPP1R12A, MVD, ATCAY, ABAT, ATP1B1, ASTN1, RPS7, ADCY8, PALS1, OMG, GCA, RAC1, GDAP1L1, GNAI1, DEGS1, WDR7, EZR, RPS8, NEGR1, RPRD1B, FERMT2, RAB4B, ASS1, PRPF8, ATP5PB, ACSL1, SLC38A3, CACNA2D1, SLC7A11, MTM1, WDR47, C1QC, CCDC22, TRAPPC9, PRKCA, NCK2, NUP85, ELMO2, RPS6, NEO1, SARS2, SKP1, KSR1, NIT1, SRP14, SERPING1, PBDC1, STS, GPRC5B, LSM3, U2AF2, NDUFB5, BLVRB, RAB6A, APEX1, TRA2B, PPP1R21, PDIA4, INPP1, RSU1, COASY, PITPNM1, AKR1B1, ACAA1, KLC1, PPP2R2B, SLC27A1, WASHC4, PSMA4, MAP2K2, VTA1, ACP1, NT5E, NDUFA13, SNX6, ATP6AP1, SCN2B, TBCC, PCYOX1L, SCARB2, JAKMIP1, F3, PFN2, RAP1GAP2, ADD2, NCS1, ATP5MF, NDUFC2, NPTN, DMD, CC2D1A, ALDH18A1, TARS1, EGFR, SRSF7, SUPT16H, SCD5, ARHGEF6, NCAN, DNAJC19, STK32C, APPL2, TAB1, PGK2, RGS12, HNRNPA2B1, GLRX3, PHKA1, NDUFA8, KIF3B, SLC25A6, YWHAG, PSMD10, DDOST, SSBP1, CALB2, CPT2, ABCF1, HINT1, GALE, GOLGA3, NDUFA6, SEPTIN10, CAMK2B, AP3M2, RIMS1, VPS33B, ATP5F1A, MYLK, DAD1, MACROH2A1, NOP56, PDIA3, AFG3L2, IGSF8, COL18A1, ACTN1, ROCK2, AP2S1, IK, IVD, VPS51, THNSL1, FLOT2, MGST2, SART3, RRM2B, STAMBP, ABLIM2, ANXA1, EEF1A2, ADGRL1, BIN1, MPC2, GAN, CTBP1, PACS1, HSPA12B, ATP6V0D2, HSDL2, DCAKD, COMMD4, NSFL1C, ALDH2, LRRC57, GPS1, TANC2, TRAPPC10, GTF2I, LAMP5, COMMD7, FBXO41, SLC25A12, GDAP2, LAMP1, AGL, CDC42BPB, SIRPA, HYOU1, ACADM, EIF3I, CAT, HSD17B8, LRSAM1, PGBD5, SHISA4, PITPNA, PRKDC, SMARCA5, FGG, DGKA, DMTN, STARD7, ARHGAP32, NPEPPS, OSGEP, CCNY, IFT27, ARCN1, ST13, TLN2, ABR, SFPQ, TUBA4A, TRNT1, TLN1, PREP, ALB, EPHX2, DHX9, DSTN, PIP5K1C, MAP4K4, EXOC7, RPS3, C1QL3, DAAM2, PCBP1, SHANK3, SNAP23, CRAT, RTN4, PPP2R5C, STAM2, EIF3E, QDPR, P4HB, XRCC6, PON2, ETHE1, NOS1, ALAD, VPS53, ATP5F1C, RPS5, NUDT16L1, PITPNC1, SHC3, SMARCB1, NEFL, DHRS7, FXR1, BCKDHA, RPL14, PAK3, CEND1, NARS2, UBE3A, MAPK8IP3, NDUFA3, GSR, RUVBL2, IQSEC2, HECW2, SUCLG2, SLC1A3, CIAPIN1, IDH3A, HSPA5, UBE2N, YJEFN3, RAB8A, PISD, PLCH2, MAT2B, PYGM, HACL2, KNDC1, PFN1, CORO1B, SPTBN4, SORL1, PRDX4, CYB5R3, TNS1, C1QB, RPA2, GOT2, XPO1, LAMA5, DDX5, RIN1, PTPN1, TXNDC5, MPRIP, KCTD16, GIT1, WDR77, PSD2, SLC4A1, LYSMD2, SUGT1, CHCHD3, SERPINE2, NSF, DBNL, NOP58, MTA2, HVCN1, SRP68, NEDD4L, CYP46A1, SFXN1, AP1M1, ANK3, PPP2R1A, UBE2Q1, DNAJA2, PPP2R5A, EIF3C, NECTIN2, AKR1A1, C1QBP, DCTN5, TUBB4A, TSC22D1, RPAP3, HACD3, NAMPT, SNX27, AGPS, EPB41L1, BRSK2, RRAS, MINK1, SLC25A18, CISD1, UNC13A, DLG2, SNX12, SF3B1, VAPB, DPP7, EIF4A3, CSNK1A1, COX4I1, CLINT1, PYCR3, KIFBP, RRAGC, TPR, ARHGAP26, PSMB1, SV2A, STMN1, TJP2, PPCS, GAP43, PPM1L, RACK1, ARHGEF7, GCLM, AGAP2, ABCA2, THUMPD1, IRGQ, HK1, RECQL, HSPG2, ASPNAT, PABPC4, RAB3GAP1, PRPSAP1, ADCY2, TPM3, OTUD7B, OPLAH, HSD17B10, NGEF, VPS50, PLPP1, RYR2, INA, AFDN, MYCBP2, EPS15, CLASP1, RBP1, RPL3, ERAP1, SEPTIN6, UCHL1, MTARC2, VAMP1, NCSTN, DRG1, SNX4, CARS2, RRAGA, GCDH, NECAB1, CSK, CBARP, PDCD6IP, SLC27A4, CLNS1A, DDX46, CCDC92, GLUL, CNRIP1, NPTXR, ACSS3, BSCL2, LCMT1, ERBIN, S100B, CACNA1B, MRPL19, RAB15, RPLP0, VDAC2, OAT, KCTD12, RAPGEF2, CLASP2, SNX30, CROCC, SMU1, TNIK, CACNA1E, MTX1, NRXN3, H3-7, ASPH, HEBP1, COX7A2L, EIF2AK2, DNPEP, NEK9, ACLY, SDC3, EIF2S2, LAMC1, KIF5C, FNTA, SNTB2, ITGB2, NONO, SNRNP200, VCL, SLC25A14, VAMP5, RTCB, CSTF3, STAT5B, LYNX1, ITPR1, BAIAP2, S100A1, ARHGAP35, GOPC, RO60, AP3B2, DPP6, TAOK1, ICA1, SLC25A46, SF3A3, ATL3, SMARCC2, CAMSAP3, FMNL2, NTPCR, CAMSAP2, PTGDS, CRK, XPOT, PSME2, CADPS2, NID2, IQGAP1, RELA, HYCC2, TMX2, ITGAM, DYNC1I2, ABCE1, ARL1, HNRNPH1, TARDBP, PLCL2, ANXA2, ILF3, CADPS, RAB3GAP2, EIF3D, SDSL, PIN1, GLUD1, PFKFB2, DIRAS1, WDR37, PLIN3, PGRMC1, NARS1, FCSK, RUFY3, CPNE1, TP53RK, IQSEC1, NUP107, PRKAA2, NTRK3, ETFB, CYRIB, LYN, OPCML, CAMSAP1, YKT6, RAB3B, MBLAC2, SNRPE, PLEKHA1, BPGM, EXOC1, RABEP1, ANP32E, HTRA2, B4GAT1, ARAP1, NUCLEOLIN, DNM1, GAD1, DNM1L, IFIT1, SLC17A7, TMOD2, KCNQ2, PLCD3, SH3GLB2, PDE1A, AP2B1, NFIX, IMPACT, RPL7A, CSTB, NCEH1, CAMK4, SMAP2, AP2M1, CDK5RAP3, OLFM1, ARPC2, MADD, THY1, GDE1, SSU72, DYNLRB1, EWSR1, PTPRN2, NCKIPSD, STUB1, NUMBL, HNRNPK, PYGL, MRI1, DNM3, ZNF326, GSN, PLCL1, SAR1B, SNCG, COXFA4, MRTFB, SERPINB1, RALYL, VAC14, ABCD3, PRMT5, HTT, AGK, CPSF3, AK2, DENND1A, ARFIP1, AKAP5, PHYHD1, TBC1D15, GMPPA, MYDGF, POFUT1, MAP7D1, KCNA4, FSD1L, NECAB2, SLC60A1, LSG1, SCRN1, SHANK1, AQP4, SMC3, MAP2, EIF3B, SLC7A10, PLEKHB1, ARMCX3, CANX, TRIM25, AGAP1, PGM3, ENDOD1, SBF2, RPL35A, SRSF10, ACTR3B, SYN3, SLC2A5, FBXL12, OGFR, AGPAT3, PDPK1, SYT7, GALK1, MYO6, PLXNA1, TMED9, NCALD, AK3, RPN2, SIPA1L1, DDX1, VPS26A, PRPF6, AHCY, TXNDC12, RHEB, SYT1, VWA8, SYNE1, ALDH3A2, RBM12, LAMB2, FBXL18, FBXO21, SHPK, EIF4G3, GIMAP4, RAP1GAP, DNM2, PSME1, LIPA, EEF2, NQO1, SLC25A20, MYH10, ACYP2, STIP1, CBR1, FBL, INPP4A, DLGAP1, BCAS2, PMVK, KIF5B, EPN1, NUDT16, GDPD1, LMNB2, ERC2, NAPG, ME1, QKI, TP53BP2, CLIC4, FLOT1, GRIA1, CPT1A, RAB2B, DCLK1, UBE4A, SMYD5, MYH14, FKBP4, SNX17, CLPB, CALD1, SRSF1, GMPPB, DDX39B, PGM2, MBOAT7, ERMP1, DMXL2, GNAL, DLG1, ATP8A2, MFN2, SNAP25, DAG1, NUP205, USP7, COPS4, RTN1, COL4A2, APOL2, CAPN2, NANS, MAP1B, S1PR1, SEC24B, NUMA1, FBXO3, SAE1, ADAM23, RTN3, SRP54, C3, PSMC4, PRKCG, ITGB5, PTBP1, PRPS1, NEK7, SNAP91, CYFIP1, HNRNPUL1, VAT1, SNX5, DECR1, UBQLN2, NCDN, VGF, MTX3, LAMTOR3, SSB, CYB5B, CUL5, BRSK1, PLGRKT, RPN1, APOO, SYNPO, LMNA, WASHC5, DBN1, TMEM192, CAPNS1, CORO1A, OSBPL2, TSLIG3B, TMEM177, RCC2, NFS1, MGST1, PBXIP1, KIF2A, WASF1, KHSRP, HAPLN1, HSD17B4, COMT, DCTN1, HINT2, LMTK3, AP2A2, EDIL3, PRUNE1, NAPRT, GABRA2, CAPG, ACADS, DRG2, FUS, TSN, LARP1, MYO5A, MTCL3, CUL2, LIN7C, TPP1, SLC9A1, SQOR, NDRG3, LETM1, SPRYD4, POMGNT2, NAE1, KALRN, UBE2O, MARK1, MCU, REEP2, FAM162A, LRP1, MAL2, KIF21A, TKFC, EHD1, NFASC, PDE1B, CDC42EP4, NEFM, LASP1, SH3GL3, TPD52L2, HIBCH, MAPRE3, GGT7, SMC1A, EHD3, CYLD, MAN2C1, ACO1, PMM1, SCAMP5, KIFAP3, LIMS1, MAP2K1, CASK, EXOC8, FRY, GPHN, CERS1, PHYHIP, DIABLO, STXBP5L, ANKS1B, PAK2, TMEM65, VIPAS39, PPIB, VPS13A, SMS, G3BP2, HNRNPA1, RPS4X, SGTB, ATP5MG, MAP1S, SRC, CA4, GABRA3, PODXL, SH3BGRL3, PNCK, NAGK, ACSS1, RPH3A, MTMR7, RAB24, GANAB, EIF4A1, DGKI, PPP6R2, WRNIP1, CHD4, PNPT1, SCN3B, TXNDC17, NUP155, ADAP1, ISCA2, SNX2, PRPSAP2, CAP2, SLC2A3, TPD52, NAPA, FARSA, KDSR, COX7A2, SYP, CHCHD6, CACNB3, EPHX1, AK5, CAPN1, PEX14, LTA4H, AGPAT4, RAB35, WDR17, CHDH, TRIM3, SFXN3, AP3D1, ARL8B, PPT1, GPI, DARS1, PRRT2, RAB1A, KATNAL1, SYNGAP1, LMBRD2, IPO9, WDR82, PPP2R5D, PDK2, CLPTM1, ALCAM, MAST3, MT-ND1, ESYT2, SEC14L2, FAAH, GUK1, GRB2, GLYR1, EIF3M, MAPRE2, PPP2R2D, IFIT5, PEX5L, SCYL1, SEMA4D, SLC25A3, STIM1, AKAP12, RANBP9, ARPC1B, PRKAA1, PSMA7, ATP2B2, TKT, LMAN1, PRODH, GAMT, TOM1L2, MRPS23, CCS, HMOX2, CSPG5, TNPO1, CCAR1, PUF60, PDE12, CADM2, STT3B, TNS3, PTPRN, PKP4, MYL6, SLC30A3, TOMM70, ELAVL1, RPS23, APLP1, ITPK1, TOP1, AIFM3, OGT, RALA, EIF3L, PSPC1, ARVCF, RPL4, PEPD, SH3KBP1, PGM2L1, STXBP1, HP, CALCOCO1, UTRN, GSTM3, ITGB8, LZTFL1, HADHB, GRIA3, PARVA, EIF3G, ESYT1, SRRT, VAPA, VPS4B, CACHD1, DNAJB4, ALDH6A1, ENO2, DOCK3, CPLX2, TFRC, CSDE1, CTPS2, GCN1, AVL9, RAB14, AIDA, TUBB2A, PIP4K2B, TMT1A, ASPHD2, MAT2A, NRBP2, TOMM40L, PTGR2, A2M, RAP2A, ETF1, UBE2V1, ATPAF2, ACOT9, STX12, GATM, HNRNPM, HTATSF1, AKR1C3, GBE1, TMEM132B, PPP3CA, GLS, SLC6A17, HNRNPU, MTMR1, ITGB1, FAM120C, PLEKHA2, GABBR2, NNT, HBD, PREX1, GMPR2, SSR4, STXBP5, DDX42, VPS35L, KYAT1, TMEM126A, TXNRD1, GNA11, SCN2A, PRKG1, CD200, NDUFB10, TCERG1, RPL27A, RABL6, STUM, RNF170, UFL1, PRPF40A, GABBR1, GSTM5, PHKB, TWF1, TMOD1, APOE, DERA, ACIN1, TARS3, YWHAH, KCNMA1, PLXNA4, RUVBL1, COMMD2, HRAS, SYNJ1, NDUFS2, MICU3, EIF3H, BCAT1, WDR11, TBC1D10B, KLC2, RBM8A, GRIA2, CTPS1, BUB3, RBM12B, SKIC8, PLEKHO2, PCNA, MTX2, SF3B3, SCAMP1, AP1B1, IMPDH2, TTLL12, FKBP2, SRGAP3, SETD7, ITPKA, BSN, RALY, PDE6D, TUBA1C, PLXNB2, AGPAT5, USP31, SCP2, FAM120B, MRPL37, TSG101, MYEF2, TPI1, NECTIN1, PLP1, ARL6IP5, ASAH1, ARPC3, STAT1, RPA1, FGB, UBE2H, EXOC2, MAGED2, ALDH1A1, SLC25A22, JAK1, ARHGEF11, CAMK2A, MCCC1, SEC13, TSC1, MRPL3, AKT3, TERF2IP, ARHGDIA, SLC25A11, TRA2A, STX1B, FRRS1L, TMX1, CAD, LPCAT4, KIAA0513, BCAS3, RELCH, RTN4RL2, VAMP2, GFRA2, HSPA12A, RASGRF1, ME3, PCBP2, TSC2, CTNNBL1, COPS2, ERLIN1, PTPN5, GGH, SPTBN2, ARMC8, DCXR, ATP6V1E1, CKM, OGA, EFR3B, STRN, RASA1, ADAM22, GPRIN1, KCNAB2, XRCC5, AGAP3, KTN1, HNRNPF, RAB1B, MT-ND5, RMDN1, RAB2A, BTN3A3, ACACA, NTRK2, HPCAL1, HNMT, SND1, HARS2, C2CD2L, PPA1, DNAJC11, CYFIP2, FBXO2, RPS12, SNRPD2, ATP5ME, DMAC2L, CALR, FLNB, PRKN, PI4KA, BAX, TRIO, MYADM, DOC2A, TOR1AIP1, HDAC6, ACTN2, NACA, KIF3A, CADM3, ATP8A1, SF3A1, CLTB, DDAH2, ANP32A, HNRNPAB, GTPBP1, CAB39, COPS7B, PABPC1L2B, ATP2B1, CAND1, CA1, UBXN6, DPP3, EXOC4, CPNE6, ADGRB2, PPFIA4, PNPLA8, ITFG1, TALDO1, RAP2B, PPP1CA, ATP6V1F, CEPT1, TMEM160, GRIA4, ATPAF1, FBLL1, ATP1B3, DNAJC6, TPPP, RIMBP2, BRAF, PRPS2, SNX18, MTMR9, BLMH, TBCB, LMNB1, ACTN4, AP1G1, HSPBP1, CCDC136, HBB, DNAJC5, NRBP1, MPDZ, HNRNPC, SLC4A10, ATP6V0A1, NT5C1A, HNRNPUL2, MACROH2A2, FGA, DDX6, ASRGL1, GJA1, RMND1, HBA2, SDC4, MTPN, ADAR, GSPT2, RPS13, PRKAR2B, HOMER1, GYS1, VCPIP1, STON2, RAB31, PICK1, RGS7BP, TUBA8, ANKMY2, ATP5MK, EXOC5, AHCYL2, UBA6, ALDH7A1, FSD1, UBA2, BZW1, PABPN1, ATP2B3, TAGLN2, GABRG2, DDX17, GPM6A, HNRNPDL, DYNC1I1, BBOX1, SORBS2, ATP6V1A, EIF2S1, UFD1, OGFRL1, SNRPD3, SLC25A4, HDAC2, GRIN1, PARP1, GYG1, VDAC1, SLC16A1, TMX3, TP53I11, PHB2, ADGRL3, PSD, PPFIA3, GART, WDR1, ZMPSTE24, PGK1, GMPS, ARFGEF2, CAMKV, KATNB1, AP1S1, PRKCB, GNAI3, PHF24, SON, MIF, EFTUD2, PRR36, SRP72, ILF2, CLTC, UMPS, DDX3X, RTRAF, BCAM, NCBP1, LANCL2, PNP, SAMHD1, SHMT2, UFC1, GSPT1, ETFDH, SRSF6, TGM2, USP14, CYC1, G6PD, SH3GL2, COMMD10, SLC25A23, G3BP1, CAMKK1, COL6A1, FUBP3, ZNF638, TSNAX, RETSAT, YWHAB, PURB, DFFA, SMPD3, TIAL1, BDH1, CNTFR, EIF3A, ABCB7, CUL3, RPA3, FAHD2A, LCP1, MAP2K4, NCKAP1, SSRP1, RAB3A, GGA3, PLCD1, EPB41L3, IMMT, SLC2A13, GSDME, NDUFB8, AGRN, DHRS4, SORD, OXSR1, ECH1, ATG5, SCAI, MECP2, PHKA2, RBBP4, ASAP1, AAK1, ADPRS, HP1BP3, ATP6V1C1, SEC11A, UFSP2, GFM1, DARS2, MT-ATP6, ATP4A, GPC1, PNMA1, GFUS, SNTA1, BPNT1, STARD10, CLTA, YES1, MCCC2, PPP3R1, RNPEP, SPECC1, GSS, HS1BP3, NIPSNAP1, MLEC, ACSF2, NUP98, WLS, ABI2, LAMP2, AP3S1, DTNA, GDAP1, SAMM50, PSD3, PPM1A, STXBP3, DLG3, CAMKK2, ALDH4A1, ANXA11, ITGB4, PLCG1, MAPT, FBXL16, SPART, ATP6V1D, MCTS1, RGS14, EIF5B, OSBPL9, CD81, TST, NPTX1, TBCK, SLC1A2, ATP1A3, NDUFA2, RASAL1, ATP9A, MAPK9, NUP210, ACADSB, ARHGAP39, RAD50, SGSM1, SH3GL1, CDC5L, NHERF1, ATP2A2, OPA1, STX1A, PSMD5, VDAC3, RANBP6, RAB11FIP5, CLSTN1, PRPF31, CTNNA1, NDUFA9, H4C12, LGALS1, LYPLAL1, USP5, CDK5, LRPPRC, ARHGAP5, AGT, CUL4B, ATL1, PPP1R9B, PCYT1A, POLR2B, ABHD12, ALDH9A1, GABARAPL2, AMPH, LIN7A, AP3B1

Column: 40478_2025_2077_MOESM4_ESM.xlsx-SD_DGonly_DAP-gene_symbols_or_id
Genes (50): SEPTIN7, CLU, BLVRA, SORT1, MIA3, RAP1A, RAB12, SQSTM1, ATP1B2, DPYSL2, PARK7, CACNA1A, PKM, CRYZ, ACAT1, ACAT2, NAXD, SPTAN1, CIRBP, SEZ6L2, SCG2, CKAP4, TNR, RMDN3, PTPRA, CTNND1, GPM6B, SPTBN1, CAMK2G, TPRG1L, GLOD4, CDC42, UBTF, SOD2, SEPTIN9, ACP2, LONP1, KPNA3, ATP1A2, ATP5F1B, GAPDH, RAB7A, PALM, HSPA9, GNPDA1, CPD, TTYH1, FASN, RUFY2, GNL1

Column: 40478_2025_2077_MOESM6_ESM.xlsx-SD_TC_refined_highabundprot-genes_-_without_hierarchical_rollup_-_hgnc_symbol
Genes (32): LAMA5, CTBP1, DMD, ERBB4, CTNND2, SLC6A11, RAB3B, DNM2, LMAN1, HSPA8, OSBPL2, IGF1R, P2RY1, EPS15, AFDN, PPFIA1, NOS1, SRC, SFPQ, ARFGAP3, PTPRT, WLS, NEO1, DIP2A, FAAH, SNX6, CTBP2, EGLN1, ITGB5, KIF5B, RELA, NTM

Column: 40478_2025_2077_MOESM6_ESM.xlsx-TCvsDG_TConly_refined_highabupr-genes_-_without_hierarchical_rollup_-_hgnc_symbol
Genes (25): NEO1, KIF5B, CTBP1, HSPA8, EPS15, TNIK, AFDN, LAMA5, NOS1, SLC6A11, ITGB5, RAB3B, OSBPL2, RELA, SNX6, DIP2A, LMAN1, EGLN1, WLS, SFPQ, SRC, CTBP2, FAAH, DNM2, DMD

Column: 40478_2025_2077_MOESM8_ESM.xlsx-TDP-43_PPI-node1
Genes (122): HNRNPU, KHDRBS1, FUS, DNAJC8, HNRNPA1, DHX9, EFTUD2, SAFB, PTBP1, KHSRP, HNRNPL, SNRPD1, NONO, DNAJB1, SNRPG, MATR3, CTNNBL1, NACC1, SUMO1, HNRNPK, TIAL1, SF3B1, MBNL1, NAA10, SNRPD2, MFAP1, SNRPA, EXOSC7, SAP18, IRAK2, DNAJB2, ALYREF, EIF4A3, HDAC6, FUBP1, ATIC, HSPA4, PABPN1, NUDT21, PDIA3, TAF15, HSP90AA1, MAGOH, HNRNPH1, TAF4, SNRPE, NDRG1, SRSF1, SYNCRIP, SRRT, ATXN2, PHF5A, SARNP, PCBP1, EXOSC2, SSB, UBQLN1, BCLAF1, RPSA, SFPQ, TARDBP, NAA50, HNRNPR, GLE1, RBMX, DDX39B, ACTL6A, U2AF2, HNRNPM, SF3B5, EXOSC10, PRKN, PDCD6, SMU1, SF3B6, LSM3, RACK1, PCBP2, CDC5L, HNRNPAB, SRSF3, SNRPF, RPLP2, CSTF1, SNRNP70, GMFB, CPSF6, IRAK1, ILF2, HNRNPA0, EWSR1, HDAC1, ELAVL1, SRSF7, PSMA6, U2AF1, NDRG3, PSME3, HNRNPC, CHTOP, DHX15, RBM14, RPS20, TRA2B, RANBP1, FLNB, SNRPD3, XRCC5, RUVBL1, RTRAF, HNRNPH3, RBM39, THOC2, SF1, EIF3G, SRSF6, HNRNPF, PRPF19, HNRNPA2B1, ERH, HNRNPA3, ILF3

Column: 40478_2025_2077_MOESM8_ESM.xlsx-TDP-43_PPI-node2
Genes (121): TIAL1, MATR3, SNRPD2, SRSF1, TRA2B, HNRNPL, PABPN1, RBM14, NAA10, HNRNPM, BCLAF1, NAA50, IRAK1, GLE1, SNRPD1, SMU1, HNRNPH1, HNRNPA3, U2AF1, RPSA, XRN2, SF3B5, HNRNPK, UBQLN1, SRSF3, PSMA6, SAFB, NDRG3, DHX15, CTNNBL1, FUS, SF1, PTBP1, HNRNPA0, ELAVL1, RTRAF, KHSRP, TAF4, LSM3, DNAJC8, HNRNPA2B1, MBNL1, IRAK2, RUVBL1, SF3B6, EFTUD2, SFPQ, NONO, CDC5L, XRCC6, PSME3, RACK1, PDIA3, HDAC1, HNRNPR, RPLP2, HNRNPU, NACC1, HSPA4, PCBP1, EXOSC7, TDG, PRPF19, HNRNPH3, SF3B1, U2AF2, PCBP2, SNRPF, SRSF7, ILF3, EXOSC10, SUMO1, DDX39B, SARNP, ERH, CHTOP, ILF2, SSB, PRKN, KHDRBS1, HNRNPF, SNRPG, FUBP1, HNRNPAB, SRSF6, NDRG1, TARDBP, HSP90AA1, UBE2E3, NUDT21, UBQLN2, EXOSC2, VCP, RBMX, EWSR1, PDCD6, SNRPE, XPNPEP1, ZNF326, CPSF6, THOC2, SRRT, RBM39, SNRPA, HNRNPC, TRIP13, UBE2I, MFAP1, EIF4A3, EIF3G, SAP18, DHX9, MAGOH, PHF5A, SNRPD3, SYNCRIP, XRCC5, TAF15, RPS20, SNRNP70, HNRNPA1

Column: 40478_2025_2077_MOESM8_ESM.xlsx-ANXA11_PPI-node1; 40478_2025_2077_MOESM8_ESM.xlsx-ANXA11_PPI-node2
Genes (12): OAT, ANXA3, ANXA2, ALG2, EWSR1, TP53BP1, CEP55, ANXA11, PDCD6, TFG, STXBP2, NHERF2

Column: 40478_2025_2077_MOESM8_ESM.xlsx-TDP43-ANXA11_SDFTLDAD-Proteins_in_the_TDP-43_and_ANXA11_interactome_n_142
Genes (141): FUS, U2AF2, HNRNPH3, FUBP1, ZNF326, KHDRBS1, ATIC, HNRNPAB, SF3B6, SYNCRIP, SF3B1, NONO, PCBP2, CSTF1, SNRPF, HDAC6, UBQLN1, RBMX, ANXA11, STXBP2, ANXA3, SF1, MATR3, KHSRP, DHX15, XRN2, TAF4, TFG, SSB, HNRNPA2B1, EIF4A3, NUDT21, SNRPA, SNRPD3, TP53BP1, XPNPEP1, NAA10, RANBP1, TIAL1, XRCC5, PSMA6, LSM3, PRPF19, SRSF6, HNRNPA1, ACTL6A, HSPA4, ATXN2, HNRNPF, PSME3, HNRNPU, PRKN, HNRNPC, SARNP, DHX9, EXOSC2, NDRG3, MBNL1, SAP18, ERH, SRSF7, U2AF1, CHTOP, UBE2E3, HNRNPM, GMFB, RTRAF, GLE1, HNRNPA3, TAF15, SUMO1, CTNNBL1, NDRG1, DNAJC8, HNRNPH1, DDX39B, NHERF2, ILF3, IRAK2, SAFB, FLNB, CEP55, NACC1, SMU1, SRSF3, PABPN1, ANXA2, SRRT, UBQLN2, IRAK1, RUVBL1, TARDBP, CPSF6, HSP90AA1, ALG2, HNRNPL, CDC5L, EIF3G, SNRPE, HDAC1, PDIA3, RPLP2, EWSR1, SF3B5, SNRPD2, ILF2, HNRNPR, TRIP13, SNRPD1, HNRNPK, MFAP1, RPSA, RPS20, EXOSC7, THOC2, SNRNP70, VCP, SRSF1, EXOSC10, SNRPG, PTBP1, RBM39, DNAJB2, PDCD6, ELAVL1, DNAJB1, HNRNPA0, PCBP1, XRCC6, TRA2B, BCLAF1, ALYREF, MAGOH, OAT, SFPQ, PHF5A, UBE2I, NAA50, RBM14, EFTUD2, TDG
